Paper: PMC8402881
Gene lists read by software from the paper's tables and supplementary files (Rummagene). Names were converted to human gene symbols, whatever the organism studied; row order is not kept.

Column: viruses-13-01651.nxml--Incubation_Conditions
Caption: determined in this study; all tested sera are correctly classified as positive and negative (**Table 6**)  The effect of different incubation temperatures on recombinant nucleocapsid RVFV indirect ELISA results in domestic ruminant seraSerum 4S1S2S3S4G1G2G3G4C1C2C3C4
Genes (7): BAG6, PSMD1, C4A, C3, C2, C6orf47, PRB3
